Source: Rummagene, which extracts columns of genes from supplementary tables. Genes are given as human symbols even where the study used another organism, and not in the table's order.

Genes (16): MRAS MAPK1 PLCG1 BCL2L1 ACTA2 GAPDH AKT3 SHC1 FRS2 RRAS2 VEGFC IRS1 FOXO1 DEPDC1B VEGFA ATM
Column: 41419_2020_3190_MOESM3_ESM.docx-0-Gene
Caption: Method was applied for relative quantitative analysis. Primer sequences used showed in Supplementary Table **S2**  Table S2

Paper: PMC7672062
